Paper: PMC11046030
Source: Rummagene, which extracts columns of genes from supplementary tables. Genes are given as human symbols even where the study used another organism, and not in the table's order.

Column: mmc3.xlsx-Sheet_1-Unnamed_3
Genes (73): HRG PLG ERBB3 C3 IGL CHGA MUC19 CNTNAP3 VTN IL6 LTBP1 VASH1 COL7A1 EDN3 COL1A1 TG EGFR TNXB GC COL18A1 TMPRSS11E HHLA1 HGFAC LCAT PLXNB1 MUC5AC NCAN APOA1 KNG1 ITIH4 F12 OLFM1 ITIH2 ALCAM APOA2 ADAMTSL5 TGM2 APOC2 RBP3 AMBP ZPBP2 HAMP APOF APOB C4A C1orf56 CES5A F5 CCER2 MUC16 HP RNASE6 SERPINA1 PRG4 AHSG FGB AGT HPX IGF2 EDN1 FGA SERPING1 VCAN APOE FETUB GALNT2 F10 DEAF1 SSC5D RBP4 SPARCL1 APOA4 IL6R

Column: mmc3.xlsx-Sheet_2-Unnamed_41
Genes (10): APOA1 SERPINF1 C1QTNF1 A2M MUC2 AGRN USH2A DHRS13 DBH SEMG2

Column: mmc3.xlsx-Sheet_3-Unnamed_3
Genes (29): PLG MUC5AC APOC2 PRG4 F5 OLFM1 SSC5D FETUB SERPING1 TG GC COL18A1 HGFAC APOE CHGA IGF2 ERBB3 KNG1 ITIH2 VTN LCAT PLXNB1 NCAN HPX F12 AHSG IL6 VCAN LTBP1

Column: mmc3.xlsx-Sheet_4-Unnamed_42
Genes (38): HHLA1 APOA1 HRG ADAMTSL5 APOC2 AMBP ITIH4 FGA APOE VTN TMPRSS11E HP CES5A IL6R EDN1 SERPINA1 SPARCL1 PRG4 APOA4 F10 TNXB KNG1 IGF2 C1orf56 C3 ITIH2 RBP3 ZPBP2 ALCAM IGL GC GALNT2 AHSG APOF SERPING1 HPX FGB CCER2

Column: mmc3.xlsx-Sheet_5-Unnamed_3
Genes (28): COL18A1 C4A DEAF1 AHSG RBP4 APOF SERPING1 RNASE6 KNG1 APOA1 TGM2 RBP3 FETUB AGT AMBP ITIH4 APOB MUC5AC HGFAC COL1A1 HAMP PRG4 APOA2 MUC19 EDN3 PLG HPX FGA

Column: mmc3.xlsx-Sheet_6-Unnamed_3
Genes (21): AMBP IGF2 APOA2 COL7A1 CNTNAP3 FETUB FGA MUC16 ITIH4 EGFR TG AHSG SERPING1 KNG1 PRG4 VCAN APOC2 ITIH2 SPARCL1 HPX VASH1
